Source: Rummagene, which extracts columns of genes from supplementary tables. Genes are given as human symbols even where the study used another organism, and not in the table's order.

Genes (31): ABL1, ACTN4, ACVR1B, AKT1, AKT2, AKT3, ALK, AMER1, APC, AR, ARAF, ARID1A, ARID1B, ARID2, ATM, ATRX, AXIN1, AXL, B2M, BAP1, BARD1, BAX, BCL10, BCL2L11, BMPR1A, BRAF, BRCA1, BRCA2, CARD11, CASP8, CCDC6
Column: 41598_2022_6885_MOESM1_ESM.docx-0-Target_gene_225_genes
Caption: mutations using targeted sequencing of a panel of genes (225 genes listed in Table **S1**)  Supplementary Information

Genes (31): CCND1, CD274, CD74, CDC73, CDH1, CDK4, CDK6, CDKN1A, CDKN1B, CDKN2A, CDKN2B, CDKN2C, CHEK2, CIC, COL1A1, CREBBP, CRKL, CRLF2, CSF1R, CTCF, CTLA4, CTNNB1, CUL3, CYLD, DAXX, DDR2, DNMT1, DPYD, EGFR, EIF3E, EML4
Column: 41598_2022_6885_MOESM1_ESM.docx-0-Target_gene_225_genes_1
Caption: mutations using targeted sequencing of a panel of genes (225 genes listed in Table **S1**)  Supplementary Information

Genes (31): ENG, ENO1, EP300, EPAS1, ERBB2, ERBB3, ERBB4, ERG, ESR1, EXT1, EXT2, EZH2, EZR, FANCC, FAT1, FBXW7, FGFR1, FGFR2, FGFR3, FGFR4, FH, FLCN, FOXL2, FUBP1, G6PD, GATA3, GNA11, GNAQ, GNAS, HNF1A, HRAS
Column: 41598_2022_6885_MOESM1_ESM.docx-0-Target_gene_225_genes_2
Caption: mutations using targeted sequencing of a panel of genes (225 genes listed in Table **S1**)  Supplementary Information

Genes (31): IDH1, IGF1R, IGF2, IL7R, IRF4, JAK1, JAK2, JAK3, JUN, KDM5C, KDM6A, KEAP1, KIAA1549, KIF1B, KIF5B, KIT, KLF4, KMT2C, KRAS, LMO1, MAP2K1, MAP2K4, MAP3K1, MAP3K4, MAPK1, MAX, MDM2, MDM4, MED12, MEN1, MET
Column: 41598_2022_6885_MOESM1_ESM.docx-0-Target_gene_225_genes_3
Caption: mutations using targeted sequencing of a panel of genes (225 genes listed in Table **S1**)  Supplementary Information

Genes (31): MITF, MKRN1, MLH1, MSH2, MSH6, MTOR, MUTYH, MYB, MYC, MYCL, MYCN, MYD88, NCOA3, NCOA4, NCOR1, NF1, NF2, NFE2L2, NFIB, NKX2-1, NOTCH1, NOTCH2, NOTCH3, NRAS, NRG1, NTRK1, NTRK2, NTRK3, PALB2, PBRM1, PDGFB
Column: 41598_2022_6885_MOESM1_ESM.docx-0-Target_gene_225_genes_4
Caption: mutations using targeted sequencing of a panel of genes (225 genes listed in Table **S1**)  Supplementary Information

Genes (31): PDGFRA, PDGFRB, PHOX2B, PIK3CA, PIK3R1, PIK3R2, PMS2, POLD1, POLE, PPP2R1A, PRDM1, PRKAR1A, PRKCI, PTCH1, PTEN, PTPRK, RAC1, RAC2, RAD51C, RAF1, RB1, RECQL4, RET, RHOA, RNF43, ROS1, RRAS2, RSPO2, RSPO3, SALL4, SDC4
Column: 41598_2022_6885_MOESM1_ESM.docx-0-Target_gene_225_genes_5
Caption: mutations using targeted sequencing of a panel of genes (225 genes listed in Table **S1**)  Supplementary Information

Genes (31): SDHAF2, SDHB, SDHC, SDHD, SETD2, SF3B1, SH2D1A, SKP2, SMAD2, SMAD4, SMARCA4, SMARCB1, SMO, SOX2, SOX9, SPOP, STAG2, STAT3, STK11, STRN, TACC3, TCF7L2, TEK, TERT, TMEM127, TMPRSS2, TP53, TP63, TPM3, TPMT, TRAF7
Column: 41598_2022_6885_MOESM1_ESM.docx-0-Target_gene_225_genes_6
Caption: mutations using targeted sequencing of a panel of genes (225 genes listed in Table **S1**)  Supplementary Information

Genes (8): TSC1, TSC2, TSHR, U2AF1, UGT1A1, VHL, VTI1A, WT1
Column: 41598_2022_6885_MOESM1_ESM.docx-0-Target_gene_225_genes_7
Caption: mutations using targeted sequencing of a panel of genes (225 genes listed in Table **S1**)  Supplementary Information

Paper: PMC8863826
